Gene lists read by software from the paper's tables and supplementary files (Rummagene). Names were converted to human gene symbols, whatever the organism studied; row order is not kept.

Genes (161): AARS2, ABCA7, ABI3, ACE, ADAM10, ADAM17, ADAMTS1, AKAP9, ALCAM, ANP32A, APOE, APP, ARHGAP35, BACE1, BACE2, BCHE, BCL7C, BIN1, BSN, BTNL2, C17orf107, C3, C9orf72, CASP7, CASS4, CCM2, CCNF, CD2AP, CD33, CDK5, CELF1, CHCHD10, CHMP2B, CHRNE, CLNK, CLU, CNTN1, COL4A1, COL4A2, CR1, CSF1R, CST3, CTSA, CTSC, CTSD, CYLD, DCTN1, DSG2, DUSP10, ECE1, ECE2, ECHDC3, EDEM1, EIF2AK3, EPHA1, ERBB4, FERMT2, FMR1, FUS, GAA, GABRB3, GBA1, GCH1, GFRA2, GLA, GPAA1, GPC6, GRN, GSK3B, GSN, HBB, HBEGF, HLA-DRB1, HLA-DRB5, HNRNPA1, HNRNPA2B1, HTRA1, HTT, IDE, IGF1R, IL34, INPP5D, IQCK, ITM2B, KCNJ15, KRIT1, LCMT1, LGMN, LRRK2, MAPT, MARK1, MEF2C, MME, MMEL1, MMP9, MOBP, MS4A6A, MS4A6E, MTHFR, NDUFAF7, NME8, NOTCH3, NPC1, NPC2, OPTN, PDCD10, PICALM, PILRA, PIN1, PLCG2, PLD3, PPME1, PPP2CA, PPP2R2A, PPP2R5C, PRKAR1B, PRKD3, PRNP, PSEN1, PSEN2, PTK2B, RAB38, RIN3, RNASEH2B, RNF213, RUNX2, SCARB2, SCIMP, SERPINA1, SHARPIN, SIGMAR1, SLC24A4, SLCO1A2, SNCA, SNCB, SOD1, SORL1, SOX17, SQSTM1, STX6, TARDBP, TBK1, TET2, TIA1, TMEM106B, TP53, TREM2, TREML2, TREX1, TTC3, TTR, TUBA4A, UBQLN1, UBQLN2, UNC13A, UNC5C, VCP, VPS35, VRK3, WWOX, ZCWPW1
Column: Table_1.xlsx-Sheet1-Gene

Paper: PMC11557526
